Paper: PMC12751842
Gene lists read by software from the paper's tables and supplementary files (Rummagene). Names were converted to human gene symbols, whatever the organism studied; row order is not kept.

Column: 40478_2025_2188_MOESM1_ESM.pdf-1-Unnamed_0
Genes (9): IL6, TRPM4, TRPM7, KDM6B, MMP2, MMP9, GAPDH, CCL2, MMP3
